Paper: PMC12331966 (part 1 of 4)
Source: Rummagene, which extracts columns of genes from supplementary tables. Genes are given as human symbols even where the study used another organism, and not in the table's order.

Column: 41467_2025_62619_MOESM4_ESM.xlsx-Stress_K512R_vs_WT-Unnamed_14; 41467_2025_62619_MOESM10_ESM.xlsx-Figure_3G-Unnamed_2
Genes (1165): AARS1, AASDHPPT, ABCB1, ABCE1, ABCF1, ABCF2, ACADVL, ACAT1, ACAT2, ACIN1, ACLY, ACO2, ACOT7, ACP1, ACSL3, ACTB, ACTG1, ACTL6A, ACTN1, ACTN4, ACTR1A, ACTR2, ACTR3, ADAR, ADH5, ADRM1, ADSL, ADSS2, AGFG1, AGO2, AGPS, AHCY, AHNAK, AHNAK2, AHSA1, AIMP1, AIMP2, AIP, AK1, AKAP13, AKR1A1, AKR1B1, ALB, ALDH18A1, ALDOA, ALDOC, ALYREF, ANKRD17, ANP32B, ANXA1, ANXA11, ANXA2, ANXA4, ANXA5, ANXA6, ANXA7, AP1B1, AP1G1, AP1M1, AP2A1, AP3M1, APEH, API5, APOB, APOBEC3C, ARCN1, ARF1, ARF3, ARF4, ARFGAP2, ARG1, ARHGDIA, ARPC1B, ARPC2, ARPC3, ARPC4, ARPC4-TTLL3, ARPC5, ASNS, ASPH, ATAD3A, ATG3, ATG4B, ATG7, ATIC, ATP2A2, ATP5F1A, ATP5F1B, ATP5F1C, ATP5F1D, ATP5MF, ATP5PO, ATP6V1A, ATP6V1C1, ATP6V1G1, ATP6V1G2, ATXN2L, BANF1, BCLAF1, BLMH, BLVRB, BOLA2, BPNT1, BTF3, BTF3L4, BUB3, BUD31, BZW1, BZW2, C11orf58, C1QBP, CACYBP, CAD, CALM1, CALM2, CALM3, CALML5, CAND1, CANX, CAP1, CAPN1, CAPN2, CAPNS1, CAPRIN1, CAPZA1, CAPZA2, CAPZB, CARM1, CASC3, CASP14, CAT, CBR1, CBX3, CBX5, CCAR2, CCDC124, CCDC6, CCNB1, CCT2, CCT3, CCT4, CCT5, CCT6A, CCT7, CCT8, CD44, CDC37, CDC42, CDC5L, CDK1, CDSN, CDV3, CELF1, CFAP20, CFL1, CHCHD3, CHLSN, CHMP1A, CIAO1, CIP2A, CIRBP, CKAP5, CKB, CLDN3, CLIC1, CLIC4, CLNS1A, CLTA, CLTC, CLUH, CMAS, CNBP, CNDP2, CNN2, CNN3, CNOT1, CNOT2, COL1A1, COL6A3, COPA, COPB1, COPB2, COPE, COPG1, COPS6, COPZ1, COQ8B, CORO1B, CORO1C, COTL1, COXFA4, CPNE1, CPNE3, CPSF6, CPSF7, CRIP2, CS, CSDE1, CSE1L, CSNK1A1, CSNK2A1, CSNK2A3, CSNK2B, CSRP1, CSTA, CSTF2, CTAG1A, CTBP1, CTNND1, CTPS1, CTSD, CTTN, CUL4A, CYC1, CYFIP1, CYRIB, DARS1, DAZAP1, DBF4B, DBN1, DBNL, DCD, DCTN2, DDB1, DDX1, DDX17, DDX19A, DDX21, DDX39A, DDX39B, DDX3X, DDX42, DDX46, DDX5, DDX6, DEK, DENR, DFFA, DHX15, DHX29, DHX30, DHX36, DHX57, DHX9, DLD, DLST, DNAJA1, DNAJA2, DNAJB1, DNAJC2, DNAJC7, DNAJC9, DNM2, DNMT1, DPYSL2, DR1, DRAP1, DRG1, DSC1, DSG1, DSG2, DSP, DSTN, DTYMK, DUT, DYNC1H1, DYNLL1, ECH1, ECHDC1, ECHS1, ECI2, EDC4, EDF1, EEF1A1, EEF1B2, EEF1D, EEF1E1, EEF1G, EEF2, EFHD2, EFTUD2, EHD1, EIF1, EIF1AX, EIF1B, EIF2A, EIF2AK2, EIF2S1, EIF2S2, EIF2S3, EIF3A, EIF3B, EIF3C, EIF3CL, EIF3D, EIF3E, EIF3F, EIF3G, EIF3H, EIF3I, EIF3J, EIF3K, EIF3L, EIF3M, EIF4A1, EIF4A2, EIF4A3, EIF4B, EIF4E, EIF4G1, EIF4G2, EIF4G3, EIF4H, EIF5, EIF5A, EIF5B, EIF6, ELAVL1, ELOB, ELOC, ELOVL1, EMG1, ENO1, EPB41L2, EPRS1, ERC1, ERH, ERP29, ETF1, EWSR1, EXOSC6, EZR, FABP5, FAF2, FAM120A, FARSA, FARSB, FASN, FAU, FBL, FH, FHL2, FKBP1A, FKBP3, FKBP4, FLG, FLG2, FLNA, FLNB, FLNC, FMR1, FN1, FSCN1, FUBP1, FUBP3, FUS, FXR1, FXR2, G3BP1, G3BP2, GABARAP, GALK1, GAPDH, GAPDHS, GAR1, GART, GCN1, GDI2, GEMIN5, GET4, GFPT1, GGCT, GH1, GIGYF2, GLO1, GLRX3, GLUD1, GMPS, GNAI2, GNB2, GNE, GNG12, GNL1, GNPDA1, GORASP2, GOT2, GPI, GRB2, GRHPR, GRN, GSK3A, GSN, GSPT1, GSPT2, GSTO1, GSTP1, GTF2I, H1-2, H1-5, H2AC11, H2AC12, H2AC14, H2AC25, H2AC4, H2AC6, H2AC7, H2AJ, H2AX, H2AZ1, H2AZ2, H2BC11, H2BC12, H2BC12L, H2BC13, H2BC14, H2BC15, H2BC17, H2BC18, H2BC21, H2BC3, H2BC5, H2BC9, H3-7, H3C1, H4C1, HABP4, HADHA, HADHB, HARS1, HAT1, HBA1, HBB, HDLBP, HELZ, HGS, HINT1, HMGA1, HMGA2, HMGB1, HMGB2, HMMR, HMX3, HNRNPA0, HNRNPA2B1, HNRNPA3, HNRNPAB, HNRNPC, HNRNPD, HNRNPDL, HNRNPF, HNRNPH1, HNRNPH2, HNRNPH3, HNRNPK, HNRNPL, HNRNPM, HNRNPR, HNRNPU, HNRNPUL1, HNRNPUL2, HRNR, HSD17B4, HSP90AA1, HSP90AB1, HSP90B1, HSPA1A, HSPA1B, HSPA4, HSPA5, HSPA8, HSPA9, HSPB1, HSPD1, HSPE1, HSPH1, IARS1, IBTK, IDE, IDH1, IGF2BP1, IGF2BP2, IGF2BP3, IGLL5, ILF2, ILF3, ILK, IMMT, IMPDH2, IPO4, IPO5, IPO7, IQGAP1, IRF2BPL, IST1, ITPA, JUP, KARS1, KHDRBS1, KHSRP, KIF21A, KIF27, KIF2C, KIF5B, KLK14, KPLCE, KPNA1, KPNA2, KPNA4, KPNB1, KPRP, KRT1, KRT16, KRT17, KRT18, KRT2, KRT23, KRT5, KRT6A, KRT77, KRT78, KRT8, KRT80, KRT9, KTN1, LANCL1, LAP3, LARP1, LARP1B, LARP4, LARP4B, LARS1, LASP1, LDHA, LDHB, LGALS1, LIF, LIMA1, LIMS1, LIN28B, LMNA, LMNB1, LMNB2, LOC102724594, LPP, LRPPRC, LRRC47, LRRC59, LSM12, LSM14A, LSM2, LSM5, LSM6, LTA4H, LUC7L2, LYPLA1, LYPLA2, MACF1, MACROH2A1, MAGEA4, MAGED2, MAGOHB, MAP1B, MAP2K3, MAP4, MAP7D1, MAPK1, MAPRE1, MATR3, MBNL1, MCM2, MCM3, MCM4, MCM5, MCM6, MCM7, MCTS1, MDH1, MDH2, METAP2, MIF, MMS19, MOV10, MSH2, MSI2, MSN, MT2A, MTA2, MTAP, MTHFD1, MTPN, MTREX, MVP, MYCBP, MYG1, MYH11, MYH13, MYH9, MYL12A, MYL12B, MYL6, MYO1C, NAA15, NAA50, NACA, NAMPT, NAP1L4, NARS1, NCBP1, NCKAP1, NDUFA10, NDUFS2, NFKB2, NHERF1, NIBAN2, NIFK, NME1-NME2, NMT1, NOLC1, NONO, NOP2, NOP56, NOSIP, NPEPPS, NPM1, NQO1, NSF, NTPCR, NUCLEOLIN, NUDC, NUDCD2, NUDT21, NUDT5, NUFIP2, NUP155, NUP37, NUP62, NUP93, NUP98, NXF1, OGT, OLA1, OTUB1, OTUD4, PA2G4, PABPC1, PABPC4, PACSIN2, PAFAH1B1, PAFAH1B2, PAFAH1B3, PAICS, PAIP1, PAIP2, PARK7, PARP1, PCBP1, PCBP2, PCMT1, PCNA, PCNP, PDAP1, PDCD5, PDCD6IP, PDHA1, PDHB, PDIA3, PDLIM1, PDLIM5, PDLIM7, PDXDC1, PEBP1, PEG10, PELO, PEPD, PEX11B, PFDN5, PFKP, PFN1, PFN2, PGAM1, PGAM5, PGD, PGK1, PGP, PHB1, PHB2, PHGDH, PIP, PKM, PKP1, PLAA, PLEC, PLIN3, PLPBP, PLRG1, PLS3, PML, PMM2, PMPCB, PNN, POF1B, PPA1, PPA2, PPIA, PPIB, PPID, PPIE, PPIH, PPME1, PPP1CA, PPP1CB, PPP1R12A, PPP1R18, PPP2CA, PPP2R1A, PPP2R5D, PRDX1, PRDX2, PRDX5, PRDX6, PREP, PRKCSH, PRKDC, PRMT1, PRMT3, PRMT5, PRPF19, PRPF31, PRPF4, PRPF40A, PRPF6, PRPF8, PRRC2A, PRRC2C, PRSS1, PRSS2, PRSS3, PSIP1, PSMA1, PSMA2, PSMA3, PSMA5, PSMA6, PSMA7, PSMB2, PSMB3, PSMB4, PSMB5, PSMC1, PSMC2, PSMC3, PSMC4, PSMC5, PSMC6, PSMD1, PSMD11, PSMD12, PSMD13, PSMD2, PSMD3, PSMD7, PSME1, PSME3, PSPC1, PTBP1, PTBP3, PTGES3, PTPRZ1, PUF60, PUM1, PURA, PURB, PXN, PYGB, QTRT1, RAB12, RAB7A, RAC1, RACK1, RALY, RAN, RANBP1, RANBP2, RANGAP1, RAP1GDS1, RARS1, RAVER1, RBBP4, RBM12, RBM14, RBM22, RBM25, RBM3, RBM39, RBM4, RBM8A, RBMS1, RBMS2, RBMX, RBMXL1, RBX1, RC3H1, RCC1, RCC2, RECQL, RER1, REXO2, RFC4, RHOC, RIF1, RNH1, RNMT, RPA1, RPA2, RPGRIP1L, RPL10, RPL10A, RPL11, RPL12, RPL13, RPL13A, RPL14, RPL15, RPL17, RPL17-C18orf32, RPL18, RPL18A, RPL19, RPL21, RPL22, RPL23, RPL23A, RPL24, RPL26, RPL27, RPL27A, RPL28, RPL29, RPL3, RPL30, RPL31, RPL32, RPL34, RPL35, RPL35A, RPL36, RPL37A, RPL38, RPL39, RPL4, RPL5, RPL6, RPL7, RPL7A, RPL8, RPL9, RPLP0, RPLP1, RPLP2, RPN1, RPP30, RPS10, RPS11, RPS12, RPS13, RPS14, RPS15, RPS15A, RPS16, RPS17, RPS18, RPS19, RPS2, RPS20, RPS21, RPS23, RPS24, RPS25, RPS26, RPS27, RPS27A, RPS28, RPS29, RPS3, RPS3A, RPS4X, RPS5, RPS6, RPS7, RPS8, RPS9, RPSA, RRBP1, RRM1, RRM2, RSL1D1, RTCA, RTCB, RTRAF, RUFY1, RUVBL1, RUVBL2, S100A10, S100A11, S100A7, S100A8, SAFB, SAP18, SAR1A, SARNP, SBDS, SBSN, SCAF11, SCD, SCFD1, SCP2, SDCBP, SDHB, SEC13, SEC23A, SEC23B, SEC24C, SEC31A, SEC61B, SERBP1, SERPINB1, SERPINB12, SET, SF1, SF3A1, SF3A3, SF3B1, SF3B2, SF3B3, SF3B4, SF3B5, SF3B6, SFPQ, SH3BGRL3, SH3KBP1, SHMT2, SIRT5, SKIC3, SKP1, SLC25A13, SLC25A3, SLC25A5, SLC25A6, SLIRP, SMC1A, SMC2, SMC3, SMC4, SMCHD1, SMN1, SMN2, SMS, SMU1, SND1, SNRNP200, SNRNP40, SNRNP70, SNRPA, SNRPA1, SNRPB, SNRPB2, SNRPC, SNRPD1, SNRPD2, SNRPD3, SNRPE, SNRPF, SNRPG, SNRPN, SNU13, SON, SORD, SPATS2, SPATS2L, SPECC1, SPRR1B, SPRR2A, SPRR2G, SPTAN1, SPTBN1, SQSTM1, SRA1, SRI, SRM, SRP14, SRP68, SRP9, SRPK1, SRPRB, SRRM1, SRRT, SRSF1, SRSF11, SRSF2, SRSF3, SRSF5, SRSF6, SRSF7, SRSF9, SSB, SSBP1, SSR4, SSRP1, ST13, STAT1, STAU2, STIP1, STMN1, STOML2, STRAP, STUB1, SUB1, SUGT1, SUMO2, SUMO3, SUMO4, SUPT16H, SUPT5H, SYNCRIP, TAF15, TAGLN2, TALDO1, TARBP2, TARDBP, TARS1, TBCB, TBCE, TBL1XR1, TCEA1, TCERG1, TCP1, TDRD12, TES, TF, TFG, TGM1, TGM2, TGM3, THRAP3, THRB, TIA1, TIAL1, TIGAR, TIMM13, TIMM50, TIMM8B, TJP1, TKT, TLN1, TMEM33, TMPO, TMSB10, TNPO1, TNRC6B, TOMM34, TOP1, TOP2A, TOP2B, TPI1, TPM3, TPM4, TPR, TPT1, TRA2A, TRA2B, TRAF2, TRAP1, TRIM25, TRIM28, TRIP6, TRMT10A, TSLIG3A, TSLIG3B, TSN, TSPYL5, TTC21B, TTC9C, TTR, TUBA1C, TUBB, TUBB3, TUBB6, TUFM, TWF1, TXLNA, TXN, TXNDC17, TXNL1, TXNRD1, TYMS, U2AF1, U2AF2, U2SURP, UAP1, UBA1, UBA2, UBAP2, UBAP2L, UBE2D2, UBE2D3, UBE2K, UBE2L3, UBE2L5, UBE2M, UBXN1, UCHL1, UCHL5, UFD1, UGDH, UNC45A, UPF1, UQCRC2, USP10, USP14, USP5, USP9X, VARS1, VASP, VCL, VCP, VDAC2, VIM, VPS35, VRK1, VTA1, WARS1, WDR1, WDR77, XPO1, XPO4, XPO5, XPOT, XRCC5, XRCC6, YARS1, YARS2, YBX1, YBX2, YBX3, YTHDC1, YTHDF1, YTHDF2, YTHDF3, YWHAB, YWHAE, YWHAG, YWHAH, YWHAQ, YWHAZ, ZC3H14, ZC3H15, ZC3H18, ZC3H7A, ZC3HAV1, ZCCHC3, ZFR, ZNF207, ZNF326, ZNRD2, ZYX

Column: 41467_2025_62619_MOESM4_ESM.xlsx-Recovery_K512R_vs_WR-Unnamed_14; 41467_2025_62619_MOESM10_ESM.xlsx-Figure_3H-Unnamed_2
Genes (1092): AARS1, AASDHPPT, ABCB1, ABCE1, ABCF1, ABCF2, ABTB3, ACAT2, ACIN1, ACLY, ACOT7, ACP1, ACTB, ACTC1, ACTG1, ACTN1, ACTN4, ACTR1A, ACTR2, ACTR3, ADAR, ADH5, ADSS2, AGO2, AGO3, AHCY, AHNAK, AHNAK2, AHSA1, AIFM1, AIMP1, AIMP2, AIP, AK1, AKAP13, AKAP8L, AKR1B1, ALB, ALDH18A1, ALDOA, ALDOC, ALYREF, ANKRD13B, ANKZF1, ANP32B, ANP32E, ANXA1, ANXA11, ANXA2, ANXA4, ANXA5, ANXA6, AP1G1, AP1M1, AP2A1, AP2M1, AP3B1, AP3D1, AP3M1, API5, APOA1, APOBEC3C, ARF4, ARG1, ARHGDIA, ARPC1B, ARPC2, ARPC3, ARPC4, ARPC5, ASAH1, ASCC3, ASNS, ATAD3A, ATG4B, ATG7, ATIC, ATOX1, ATP5F1A, ATP5F1B, ATP5MF, ATP5PD, ATP5PO, ATP6V1A, ATP6V1C1, ATP8A1, ATXN1L, ATXN2, ATXN2L, AZGP1, BANF1, BCAS2, BCLAF1, BLMH, BOLA2, BPNT1, BTBD8, BTF3, BTF3L4, BUB3, BUD31, BZW1, BZW2, C11orf58, C11orf98, C1QBP, CACYBP, CAD, CALM2, CAND1, CANX, CAP1, CAPN1, CAPN2, CAPNS1, CAPRIN1, CAPZA1, CAPZB, CASC3, CASP14, CAT, CAVIN1, CBR1, CBX3, CBX5, CCAR2, CCDC124, CCDC157, CCT2, CCT3, CCT4, CCT5, CCT6A, CCT7, CCT8, CDC20, CDC37, CDC5L, CDK1, CDK7, CDSN, CDV3, CELF1, CFAP20, CFL1, CHCHD3, CHORDC1, CIRBP, CKAP5, CKB, CLIC1, CLIC4, CLTA, CLTC, CLUH, CNBP, CNN2, CNN3, CNOT1, COIL, COL6A3, COPA, COPB1, COPB2, COPE, COPG1, COPS8, COPZ1, COQ8B, CORO1C, COTL1, COXFA4, CPA4, CPEB4, CPNE1, CPNE3, CPSF6, CPSF7, CRIP2, CS, CSDE1, CSE1L, CSNK1A1, CSNK1E, CSNK2A1, CSNK2B, CSRP1, CSRP2, CSTA, CSTF2, CTAG1A, CTNND1, CTPS1, CTTN, CUL3, CYC1, CZIB, DAP3, DARS1, DAZAP1, DBI, DBN1, DCAF1, DCD, DCTN2, DDX1, DDX17, DDX19A, DDX21, DDX23, DDX39A, DDX39B, DDX3X, DDX46, DDX5, DDX6, DECR1, DEK, DENR, DFFA, DGKH, DHFR, DHX15, DHX29, DHX30, DHX36, DHX38, DHX57, DHX9, DIAPH1, DIS3, DLST, DNAAF5, DNAJA1, DNAJA2, DNAJB1, DNAJC7, DNAJC9, DNM2, DNMT1, DRAP1, DRG1, DSC1, DSG1, DSP, DST, DSTN, DTYMK, DUT, DYNC1H1, DYNLL1, ECH1, ECI2, EDC4, EDF1, EEF1A1, EEF1B2, EEF1D, EEF1E1, EEF1G, EEF2, EFHD2, EFTUD2, EHD1, EIF1, EIF1AX, EIF2A, EIF2AK2, EIF2S1, EIF2S2, EIF2S3, EIF3A, EIF3B, EIF3C, EIF3D, EIF3E, EIF3F, EIF3G, EIF3H, EIF3I, EIF3K, EIF3L, EIF3M, EIF4A1, EIF4A2, EIF4A3, EIF4B, EIF4E, EIF4EBP1, EIF4G1, EIF4G2, EIF4G3, EIF4H, EIF5, EIF5A, EIF5B, EIF6, ELAVL1, ELOB, ELOC, EMG1, ENO1, EPRS1, ERH, ESD, ETF1, ETFA, EWSR1, EXOSC10, EXOSC2, EXOSC3, EXOSC4, EZR, FABP5, FAF2, FAM120A, FARSA, FARSB, FASN, FAU, FBL, FEN1, FKBP4, FLG, FLG2, FLNA, FLNB, FLNC, FMR1, FN1, FOCAD, FSCN1, FUBP1, FUBP3, FUS, FXR1, FXR2, G3BP1, G3BP2, GAGE2A, GALK1, GAPDH, GAR1, GART, GCN1, GDI2, GEMIN5, GFPT1, GH1, GIGYF2, GLO1, GLRX3, GMPS, GNB2, GNE, GNL1, GOT2, GPI, GRHPR, GRN, GSN, GSPT1, GSPT2, GSTP1, GTF2F2, GTF2I, H1-10, H1-2, H1-4, H1-5, H2AJ, H2AX, H2AZ1, H2BC21, H3-7, H3C1, H3C15, H4C1, HADHA, HADHB, HARS1, HAT1, HBA1, HBB, HDAC1, HDAC2, HDLBP, HECW1, HELZ, HGS, HIC2, HINT1, HMGA1, HMGA2, HMGB1, HMGB2, HMGB3, HMX3, HNRNPA0, HNRNPA1, HNRNPA2B1, HNRNPA3, HNRNPAB, HNRNPC, HNRNPD, HNRNPDL, HNRNPF, HNRNPH1, HNRNPH2, HNRNPH3, HNRNPK, HNRNPL, HNRNPLL, HNRNPM, HNRNPR, HNRNPU, HNRNPUL1, HNRNPUL2, HP1BP3, HPCAL1, HRNR, HSD17B10, HSD17B4, HSP90AA1, HSP90AB1, HSP90B1, HSPA1A, HSPA4, HSPA5, HSPA8, HSPA9, HSPB1, HSPD1, HSPE1, HSPH1, IARS1, IBTK, IDH1, IGF2BP1, IGF2BP2, IGF2BP3, IGLL5, IK, ILF2, ILF3, IMMT, IMPDH2, IPO4, IPO5, IPO7, IQGAP1, IRF2BPL, JUP, KARS1, KHDC4, KHDRBS1, KHSRP, KIF23, KIF2A, KIF2C, KIF5B, KLC1, KLK14, KPLCE, KPNA1, KPNA2, KPNA4, KPNB1, KPRP, KRT1, KRT14, KRT16, KRT17, KRT18, KRT2, KRT24, KRT5, KRT6A, KRT77, KRT78, KRT8, KRT80, KRT9, LANCL1, LAP3, LARP1, LARP4, LARP4B, LARS1, LASP1, LDHA, LDHB, LGALS1, LGALS3, LGALS7, LIF, LIN28B, LMNA, LMNB1, LMNB2, LOC102724594, LPP, LRPPRC, LRRC47, LRRC59, LSM12, LSM14A, LSM2, LSM4, LTA4H, LUC7L2, LYPLA2, MACROH2A1, MAGEA4, MAP2K3, MAP4, MAP7D1, MAPK1, MAPRE1, MATR3, MBNL1, MCM2, MCM3, MCM4, MCM5, MCM6, MCM7, MCRIP1, MCTS1, MDH2, METAP1, METAP2, MFAP1, MIF, MKI67, MOB1A, MOV10, MRE11, MRPL51, MRPS12, MRTO4, MSH2, MSI2, MSN, MT2A, MTAP, MTDH, MTHFD1, MTPN, MTREX, MYG1, MYH10, MYH13, MYH9, MYL12A, MYL6, MYO1C, MYOF, MZT2B, NAA15, NAA50, NACA, NAGK, NAMPT, NAP1L1, NAP1L4, NARS1, NCAPH, NCBP1, NCCRP1, NCKAP1, NCOA5, NDUFA5, NDUFS3, NME1-NME2, NMNAT1, NMT1, NOLC1, NONO, NOP2, NOP56, NOSIP, NPLOC4, NPM1, NQO1, NR2C2AP, NUCLEOLIN, NUDC, NUDCD2, NUDT21, NUDT5, NUFIP2, NUMA1, NUP153, NUP155, NUP62, NUP93, NUP98, NXF1, OCIAD1, OLA1, OSBP, OSTF1, OTUB1, OVCH2, PA2G4, PABPC1, PABPC3, PABPC4, PABPN1, PAFAH1B1, PAFAH1B3, PAICS, PAIP1, PAIP2, PARK7, PARP1, PCBP1, PCBP2, PCF11, PCMT1, PCNA, PCYT1A, PDAP1, PDCD5, PDCD6IP, PDE12, PDHA1, PDHB, PDLIM5, PDLIM7, PEBP1, PEG10, PELO, PFDN5, PFDN6, PFKP, PFN1, PFN2, PGAM1, PGAM5, PGD, PGK1, PHB1, PHB2, PHF5A, PHGDH, PHPT1, PIN1, PIN4, PIP, PKM, PKP1, PLAA, PLEC, PLRG1, PML, POLA1, POLDIP3, POLR2B, PPIA, PPIB, PPID, PPIE, PPIH, PPIL1, PPME1, PPP1CA, PPP1R12A, PPP2CA, PPP2R1A, PQBP1, PRDX1, PRDX5, PRDX6, PRKDC, PRMT1, PRMT5, PRPF19, PRPF3, PRPF31, PRPF40A, PRPF6, PRPF8, PRRC2A, PRRC2C, PRSS1, PRSS57, PSIP1, PSMA1, PSMA3, PSMA4, PSMA5, PSMA6, PSMA7, PSMB3, PSMB4, PSMB5, PSMC1, PSMC2, PSMC3, PSMC4, PSMC5, PSMC6, PSMD1, PSMD11, PSMD12, PSMD13, PSMD2, PSMD3, PSMD5, PSMD7, PSMD9, PSME3, PSPC1, PTBP1, PTBP3, PTGES3, PUF60, PUM1, PURA, PURB, PXN, PYGB, QKI, RAB1A, RAB7A, RACK1, RAD21, RALY, RAN, RANBP1, RANGAP1, RAP1GDS1, RARS1, RASA1, RAVER1, RBBP4, RBBP7, RBM12, RBM12B, RBM14, RBM17, RBM22, RBM25, RBM27, RBM3, RBM39, RBM4, RBM8A, RBMS1, RBMS2, RBMX, RBMXL1, RBX1, RC3H1, RCC1, RCC2, RECQL, REXO2, RFC2, RFC5, RIF1, RNH1, RNMT, RPA1, RPA2, RPL10, RPL10A, RPL11, RPL12, RPL13, RPL13A, RPL14, RPL15, RPL17-C18orf32, RPL18, RPL18A, RPL19, RPL21, RPL22, RPL23, RPL23A, RPL24, RPL26L1, RPL27, RPL27A, RPL28, RPL29, RPL3, RPL30, RPL31, RPL32, RPL34, RPL35, RPL35A, RPL36, RPL36A, RPL37A, RPL38, RPL39, RPL4, RPL5, RPL6, RPL7, RPL7A, RPL8, RPL9, RPLP0, RPLP1, RPLP2, RPN1, RPS10, RPS11, RPS12, RPS13, RPS14, RPS15, RPS15A, RPS16, RPS18, RPS19, RPS2, RPS20, RPS21, RPS23, RPS24, RPS25, RPS26, RPS27A, RPS27L, RPS28, RPS29, RPS3, RPS3A, RPS4X, RPS5, RPS6, RPS7, RPS8, RPS9, RPSA, RRBP1, RRM1, RTCB, RTRAF, RUVBL1, RUVBL2, S100A11, S100A7, S100A9, SAFB, SAP18, SART1, SBDS, SBSN, SCD, SCYL1, SDHB, SEC13, SEC23B, SEC24C, SEC31A, SEC61A1, SEH1L, SEPTIN7, SERBP1, SERPINB12, SERPINB3, SET, SF1, SF3A1, SF3A3, SF3B1, SF3B2, SF3B3, SF3B4, SF3B5, SF3B6, SFPQ, SGPL1, SH3GL1, SHMT2, SKIC8, SKP1, SLC25A13, SLC25A3, SLC25A5, SLC25A6, SLIRP, SMARCA5, SMARCC2, SMC1A, SMC2, SMC3, SMC4, SMCHD1, SMG8, SMNDC1, SMS, SMU1, SND1, SNRNP200, SNRNP40, SNRNP70, SNRPA, SNRPA1, SNRPB2, SNRPC, SNRPD1, SNRPD2, SNRPD3, SNRPE, SNRPF, SNRPG, SNRPN, SNU13, SNW1, SOD1, SON, SORD, SPATS2, SPATS2L, SPECC1, SPRR1B, SPRR2B, SPTAN1, SQSTM1, SRI, SRP14, SRP68, SRP72, SRP9, SRPK1, SRPRA, SRRM2, SRRT, SRSF1, SRSF11, SRSF2, SRSF3, SRSF5, SRSF7, SRSF9, SSB, SSBP1, SSR4, SSRP1, STAT1, STAU1, STAU2, STIP1, STMN1, STOML2, STRAP, SUB1, SUGT1, SUMO4, SUPT16H, SUPT5H, SWAP70, SYNCRIP, TAF15, TAGLN2, TARBP2, TARDBP, TARS1, TBCB, TBL1XR1, TCEA1, TCERG1, TCP1, TDRD12, TDRD3, TECR, TES, TFAM, TGM1, TGM2, TGM3, THRAP3, THRB, TIA1, TIAL1, TIMM50, TJP1, TKT, TLN1, TMPO, TMSB10, TNPO1, TNRC6B, TOP1, TOP2A, TPI1, TPM3, TPM4, TPR, TPT1, TPX2, TRA2B, TRAP1, TRIM25, TRIM28, TRIP6, TRMT10A, TSLIG3A, TSLIG3B, TSN, TSPYL5, TSR1, TUBA1C, TUBB, TUBB2B, TUBB3, TUBB4B, TUBB6, TUFM, TWF1, TXN, TXNL1, TXNRD1, U2AF2, UAP1, UBA1, UBA2, UBAP2, UBAP2L, UBE2D3, UBE2I, UBE2L3, UBE2M, UBL5, UBLCP1, UBQLN2, UBXN1, UCHL1, UFD1, UGDH, UHRF1, UIMC1, UMPS, UNC45A, UPF1, UQCRFS1, UQCRH, USP10, USP14, USP32, USP5, VARS1, VASP, VBP1, VCL, VCP, VIM, VPS35, VRK1, VTA1, WARS1, WDR1, WDR33, WDR77, WEE1, XPO1, XPOT, XRCC5, XRCC6, XRN2, YARS1, YBX1, YBX2, YBX3, YLPM1, YTHDF1, YTHDF2, YTHDF3, YWHAB, YWHAE, YWHAG, YWHAQ, YWHAZ, ZC3H14, ZC3H15, ZC3H18, ZCCHC3, ZFR, ZNF207, ZNF326, ZNF638, ZRANB2, ZYX

Column: 41467_2025_62619_MOESM4_ESM.xlsx-WT_REC_vs_AS-Unnamed_14; 41467_2025_62619_MOESM10_ESM.xlsx-Figure_S3J-Unnamed_2
Genes (1019): AARS1, AASDHPPT, ABCB1, ABCE1, ABCF1, ABCF2, ACADVL, ACAT2, ACIN1, ACLY, ACO2, ACOT7, ACP1, ACSL3, ACTB, ACTG1, ACTL6A, ACTN1, ACTN4, ACTR1A, ACTR2, ACTR3, ADAR, ADH5, ADRM1, ADSS2, AGFG1, AGO2, AGO3, AGPS, AHCY, AHNAK, AHNAK2, AHSA1, AIMP1, AIMP2, AIP, AK1, AKAP13, AKAP8L, AKR1A1, AKR1B1, ALB, ALDH18A1, ALDOA, ALDOC, ALYREF, ANKRD17, ANXA1, ANXA11, ANXA2, ANXA4, ANXA5, ANXA6, ANXA7, AP1G1, AP1M1, AP2M1, AP3B1, AP3M1, APEH, API5, APOB, APOBEC3C, ARCN1, ARF4, ARFGAP2, ARG1, ARHGDIA, ARPC1B, ARPC2, ARPC3, ARPC4-TTLL3, ARPC5, ASNS, ASPH, ATAD3A, ATG3, ATG4B, ATG7, ATIC, ATOX1, ATP2A2, ATP5F1A, ATP5F1B, ATP5F1C, ATP5F1D, ATP5MF, ATP5PO, ATP6V1A, ATP6V1C1, ATXN2, ATXN2L, AZGP1, BANF1, BCLAF1, BLVRB, BOLA2, BTF3, BUB3, BUD31, BZW1, BZW2, C1QBP, CACYBP, CAD, CALM2, CALML5, CAND1, CAP1, CAPN1, CAPN2, CAPNS1, CAPRIN1, CAPZA1, CAPZA2, CAPZB, CARM1, CASP14, CAT, CAVIN1, CBR1, CBX3, CBX5, CCAR2, CCDC124, CCDC6, CCNB1, CCT2, CCT3, CCT4, CCT5, CCT6A, CCT7, CCT8, CD44, CDC37, CDC42, CDK1, CDSN, CDV3, CELF1, CFL1, CHCHD3, CIRBP, CKAP5, CKB, CLDN3, CLIC1, CLIC4, CLTC, CLUH, CMAS, CNBP, CNDP2, CNN2, CNN3, CNOT1, CNOT2, COL1A1, COL6A3, COPA, COPB1, COPB2, COPG1, COPS6, COPZ1, CORO1C, COTL1, COXFA4, CPEB4, CPNE1, CPNE3, CPSF6, CPSF7, CRIP2, CS, CSDE1, CSE1L, CSNK1A1, CSNK2A1, CSNK2B, CSRP1, CSRP2, CSTA, CTAG1A, CTBP1, CTNND1, CTPS1, CTSD, CTTN, CUL4A, CYC1, CYFIP1, CYRIB, DARS1, DAZAP1, DBN1, DBNL, DCD, DDB1, DDX1, DDX17, DDX19A, DDX21, DDX39A, DDX39B, DDX3X, DDX46, DDX5, DDX6, DECR1, DEK, DENR, DHFR, DHX15, DHX30, DHX36, DHX57, DHX9, DLD, DLST, DNAJA1, DNAJA2, DNAJB1, DNAJC2, DNMT1, DPYSL2, DRAP1, DRG1, DSC1, DSG1, DSG2, DSP, DSTN, DTYMK, DUT, DYNC1H1, DYNLL1, ECH1, ECHDC1, ECHS1, ECI2, EDC4, EDF1, EEF1A1, EEF1B2, EEF1D, EEF1E1, EEF1G, EEF2, EFHD2, EFTUD2, EHD1, EIF1AX, EIF1B, EIF2A, EIF2AK2, EIF2S1, EIF2S2, EIF2S3, EIF3A, EIF3B, EIF3C, EIF3D, EIF3E, EIF3F, EIF3G, EIF3H, EIF3I, EIF3K, EIF3L, EIF3M, EIF4A1, EIF4A2, EIF4A3, EIF4B, EIF4E, EIF4EBP1, EIF4G1, EIF4G2, EIF4G3, EIF4H, EIF5, EIF5A, EIF5B, EIF6, ELAVL1, ELOB, ELOC, EMG1, ENO1, EPB41L2, EPRS1, ERH, ERP29, ETF1, EWSR1, EXOSC4, EXOSC6, EZR, FABP5, FAF2, FAM120A, FARSA, FARSB, FASN, FAU, FEN1, FH, FHL2, FKBP1A, FKBP4, FLG, FLG2, FLNA, FLNB, FLNC, FMR1, FN1, FSCN1, FUBP1, FUBP3, FUS, FXR1, FXR2, G3BP1, G3BP2, GALK1, GAPDH, GAPDHS, GAR1, GART, GCN1, GDI2, GEMIN5, GET4, GFPT1, GGCT, GH1, GIGYF2, GLO1, GLRX3, GLUD1, GMPS, GNB2, GNE, GNG12, GNL1, GORASP2, GOT2, GPI, GRHPR, GRN, GSN, GSPT1, GSTO1, GSTP1, GTF2I, H1-2, H1-5, H2AX, H2AZ1, H2BC13, H2BC21, H3-7, H3C1, H4C1, HABP4, HADHA, HADHB, HARS1, HBA1, HBB, HDLBP, HELZ, HGS, HIC2, HINT1, HMGA1, HMGA2, HMGB1, HMGB2, HMGB3, HMMR, HMX3, HNRNPA0, HNRNPA2B1, HNRNPA3, HNRNPAB, HNRNPC, HNRNPD, HNRNPDL, HNRNPF, HNRNPH1, HNRNPH2, HNRNPH3, HNRNPL, HNRNPM, HNRNPR, HNRNPU, HNRNPUL1, HNRNPUL2, HRNR, HSD17B10, HSD17B4, HSP90AA1, HSP90AB1, HSPA1A, HSPA4, HSPA5, HSPA8, HSPA9, HSPB1, HSPD1, HSPE1, HSPH1, IARS1, IBTK, IDE, IGF2BP1, IGF2BP2, IGF2BP3, IGLL5, ILF2, ILF3, ILK, IMMT, IMPDH2, IPO4, IPO5, IPO7, IQGAP1, IRF2BPL, IST1, ITPA, JUP, KARS1, KHDRBS1, KHSRP, KIF21A, KIF5B, KPLCE, KPNA1, KPNA2, KPNA4, KPNB1, KPRP, KRT1, KRT16, KRT17, KRT18, KRT2, KRT23, KRT5, KRT6A, KRT77, KRT78, KRT8, KRT80, KRT9, KTN1, LAP3, LARP1, LARP4, LARP4B, LARS1, LASP1, LDHA, LDHB, LGALS1, LGALS7, LIF, LIMA1, LIN28B, LMNA, LMNB1, LMNB2, LOC102724594, LRPPRC, LRRC47, LRRC59, LSM12, LSM2, LSM4, LSM5, LSM6, LTA4H, LUC7L2, LYPLA1, LYPLA2, MACF1, MAGEA4, MAGOHB, MAP1B, MAP4, MAP7D1, MAPK1, MAPRE1, MATR3, MCM2, MCM3, MCM4, MCM5, MCM6, MCM7, MCTS1, MDH1, MDH2, MIF, MMS19, MOB1A, MOV10, MRE11, MSH2, MSI2, MSN, MT2A, MTA2, MTAP, MTHFD1, MTPN, MTREX, MVP, MYH11, MYH13, MYH9, MYL12A, MYL6, MYO1C, MYOF, NAA15, NAA50, NACA, NAMPT, NAP1L4, NARS1, NCBP1, NCKAP1, NDUFA10, NIBAN2, NME1-NME2, NMT1, NONO, NPEPPS, NPM1, NQO1, NSF, NUCLEOLIN, NUDC, NUDCD2, NUDT21, NUDT5, NUFIP2, NXF1, OGT, OLA1, OTUB1, OTUD4, PA2G4, PABPC1, PABPC3, PABPC4, PABPN1, PACSIN2, PAFAH1B1, PAFAH1B3, PAICS, PAIP1, PAIP2, PARK7, PARP1, PCBP1, PCBP2, PCMT1, PCNA, PCNP, PDAP1, PDCD5, PDCD6IP, PDHA1, PDHB, PDLIM5, PDLIM7, PDXDC1, PEBP1, PEG10, PELO, PEPD, PEX11B, PFDN5, PFDN6, PFKP, PFN1, PFN2, PGAM1, PGAM5, PGD, PGK1, PHB1, PHB2, PHGDH, PKM, PKP1, PLAA, PLEC, PLIN3, PLPBP, PML, PMPCB, POF1B, POLA1, POLR2B, PPA1, PPA2, PPIA, PPIB, PPID, PPIE, PPME1, PPP1CA, PPP1CB, PPP1R12A, PPP2CA, PPP2R1A, PRDX1, PRDX2, PRDX5, PRDX6, PREP, PRKCSH, PRKDC, PRMT1, PRMT3, PRMT5, PRPF19, PRPF4, PRPF40A, PRPF6, PRPF8, PRRC2A, PRRC2C, PRSS1, PRSS2, PRSS3, PSIP1, PSMA1, PSMA2, PSMA3, PSMA4, PSMA5, PSMA6, PSMA7, PSMB2, PSMB3, PSMB4, PSMB5, PSMC1, PSMC2, PSMC3, PSMC4, PSMC5, PSMC6, PSMD1, PSMD11, PSMD12, PSMD2, PSMD3, PSMD7, PSME3, PSPC1, PTBP1, PTBP3, PTGES3, PTPRZ1, PUF60, PURA, PURB, PXN, PYGB, QTRT1, RAB12, RAB7A, RACK1, RALY, RAN, RANBP1, RANBP2, RANGAP1, RAP1GDS1, RARS1, RAVER1, RBBP4, RBM12, RBM14, RBM22, RBM25, RBM3, RBM39, RBM4, RBM8A, RBMS1, RBMS2, RBMX, RBX1, RC3H1, RCC2, RECQL, RER1, REXO2, RHOC, RIF1, RNH1, RNMT, RPA1, RPA2, RPL10, RPL10A, RPL11, RPL12, RPL13, RPL13A, RPL14, RPL15, RPL17-C18orf32, RPL18A, RPL19, RPL21, RPL22, RPL23, RPL23A, RPL24, RPL27, RPL27A, RPL28, RPL29, RPL3, RPL30, RPL31, RPL32, RPL34, RPL35, RPL35A, RPL36, RPL36A, RPL37A, RPL38, RPL4, RPL5, RPL6, RPL7, RPL7A, RPL8, RPL9, RPLP0, RPLP1, RPLP2, RPN1, RPP30, RPS10, RPS11, RPS12, RPS13, RPS14, RPS15, RPS15A, RPS16, RPS17, RPS18, RPS19, RPS2, RPS20, RPS21, RPS23, RPS24, RPS25, RPS26, RPS27, RPS27A, RPS28, RPS29, RPS3, RPS3A, RPS4X, RPS5, RPS6, RPS7, RPS8, RPS9, RPSA, RRBP1, RRM1, RRM2, RSL1D1, RTCA, RTCB, RTRAF, RUVBL1, RUVBL2, S100A9, SAFB, SAP18, SARNP, SBDS, SBSN, SCFD1, SCP2, SDHB, SEC13, SEC23A, SEC23B, SEC24C, SEC31A, SEC61B, SERBP1, SERPINB1, SERPINB12, SERPINB3, SF1, SF3A1, SF3A3, SF3B1, SF3B2, SF3B3, SF3B4, SFPQ, SH3BGRL3, SH3KBP1, SHMT2, SIRT5, SKIC3, SKP1, SLC25A13, SLC25A3, SLC25A5, SLC25A6, SLIRP, SMC1A, SMC2, SMC3, SMC4, SMS, SMU1, SND1, SNRNP200, SNRNP40, SNRNP70, SNRPA, SNRPA1, SNRPB2, SNRPC, SNRPD2, SNRPD3, SNRPE, SNRPF, SNRPG, SNRPN, SNU13, SON, SORD, SPATS2, SPATS2L, SPECC1, SPRR1B, SPRR2B, SPTAN1, SPTBN1, SQSTM1, SRA1, SRI, SRM, SRP14, SRP68, SRP9, SRPK1, SRPRA, SRPRB, SRRM2, SRRT, SRSF1, SRSF11, SRSF2, SRSF3, SRSF5, SRSF7, SRSF9, SSBP1, SSR4, SSRP1, STAT1, STAU2, STIP1, STMN1, STOML2, STRAP, SUB1, SUGT1, SUMO2, SUPT16H, SUPT5H, SYNCRIP, TAF15, TAGLN2, TALDO1, TARBP2, TARS1, TBCB, TCEA1, TCP1, TDRD12, TES, TF, TFG, TGM2, TGM3, THRAP3, THRB, TIA1, TIAL1, TIGAR, TIMM13, TIMM50, TIMM8B, TJP1, TKT, TLN1, TMEM33, TMPO, TMSB10, TNPO1, TNRC6B, TOP1, TOP2A, TPI1, TPM3, TPM4, TPR, TPT1, TRA2B, TRAF2, TRAP1, TRIM25, TRIM28, TRIP6, TSLIG3A, TSLIG3B, TSN, TSPYL5, TTR, TUBA1C, TUBB, TUBB2B, TUBB3, TUBB6, TUFM, TWF1, TXLNA, TXN, TXNDC17, TXNL1, TXNRD1, U2AF2, U2SURP, UAP1, UBA1, UBAP2, UBAP2L, UBE2D3, UBE2I, UBE2K, UBE2L3, UBXN1, UCHL1, UCHL5, UGDH, UNC45A, UPF1, UQCRC2, USP10, USP14, USP5, VARS1, VASP, VCL, VCP, VDAC2, VIM, VPS35, VTA1, WARS1, WDR1, WDR77, XPO1, XPO5, XPOT, XRCC5, XRCC6, YARS1, YBX1, YBX2, YBX3, YTHDF1, YTHDF2, YTHDF3, YWHAB, YWHAE, YWHAG, YWHAH, YWHAQ, YWHAZ, ZC3H15, ZC3H18, ZC3H7A, ZC3HAV1, ZCCHC3, ZFR, ZNF207, ZNF326, ZYX
